Paper: PMC9097332
Gene lists read by software from the paper's tables and supplementary files (Rummagene). Names were converted to human gene symbols, whatever the organism studied; row order is not kept.

Column: 12864_2022_8603_MOESM1_ESM.docx-0-Gene_symbol
Caption: with the highest expression in Suffolk compared to Belclare is shown in Supplementary Table **1**  Additional file 1: Table S1. Top 5 differentially expressed genes (withhigher and lowerexpression) in Suffolk compared to Belclare. The genes shown in these tables were found to be significant with a P < 0.05 and FC > 1.5. Table S2. Top 5 differentially expressed genes (with higher and lower expression) in Suffolk compared to Fur. The genes shown in these tables were found to be significant with a P < 0.05 and FC > 1.5.Table S3. Top 5 differentially expressed genes (with higher and lower expression) in Suffolk compared to Norwegian White Sheep (NWS). The genes shown in these tables were found to be significant with a P < 0.05 and FC > 1.5
Genes (10): ADAM7 AQP9 CCER2 CLGN EGFL6 LMAN1L MICB PADI2 SLC16A6 ST6GAL2

Column: 12864_2022_8603_MOESM1_ESM.docx-1-Gene_symbol
Genes (8): ACTC1 ACTG2 ASB2 ATP8A2 MUC5AC PCP4 PI16 SERPINF2

Column: 12864_2022_8603_MOESM1_ESM.docx-2-Gene_symbol
Genes (10): ACTG2 CD177 DES FLT3 FOXC1 PCP4 PNCK POPDC2 SCGB2A1 TRPM1

Column: 12864_2022_8603_MOESM2_ESM.xlsx-Table_S5_DEGs_SuffolkvsBelclare-Gene_Name
Caption: of COX-1 in the low fertility Suffolk breed compared to both Fur (FC = **6**)  Additional file 2: Table S4. Mapping information. Table S5. Differentially expressed genes (DEGs) in Suffolk compared to Belclare. Table S6. Differentially expressed genes (DEGs) in Suffolk compared to Fur. Table S7. Differentially expressed genes (DEGs) in Suffolk compared to Norwegian White Sheep (NWS)
Genes (34): A2M ADAM7 AKR1E2 ANKRD10 APCDD1 AQP9 BCL2L15 BRINP3 CACNG6 CCER2 CLGN CYBA EGFL6 FUT4 IFITM3 KYAT1 LMAN1L LRP11 MICB MLKL PADI2 PDE3B PLA1A PLA2G2C PLEK POFUT2 RAD51D SHOX2 SLC16A6 SLFN12L ST6GAL1 ST6GAL2 TBC1D7 THPO
